Paper: PMC9720305
Source: Rummagene, which extracts columns of genes from supplementary tables. Genes are given as human symbols even where the study used another organism, and not in the table's order.

Column: Table2.XLSX-Sheet1-GeneSymbol
Caption: Click here for additional data file
Genes (5): ALKBH5, METTL3, WTAP, FTO, METTL14
